Source: Rummagene, which extracts columns of genes from supplementary tables. Genes are given as human symbols even where the study used another organism, and not in the table's order.

Genes (1278): A2ML1 AADACL3 AARS2 ABAT ABCA7 ABCC4 ABCG1 ABHD18 ABI3BP ABL2 ABO ABR ABRAXAS2 ACAD11 ACAP2 ACOD1 ACOT1 ACOT11 ACSF3 ACTN1 ACTR2 ADAD1 ADAMTS13 ADAMTS16 ADAMTS18 ADAMTS20 ADAMTSL1 ADAMTSL3 ADCK1 ADD2 ADGRB3 ADGRD1 AFMID AGAP1 AGXT2 AHCYL2 AHNAK2 AHRR AKIP1 AKR1C2 AKR1C4 AKR1C8 AKR1E2 AKR7L ALCAM ALDH6A1 ALDOB ALG12 ALG3 ALG9 ALK ALOX12B ALOX15 ALOXE3 ALPK3 ALS2CL AMBP AMPD1 AMPD3 AMPH ANGPT4 ANK2 ANK3 ANKDD1A ANKLE2 ANKMY1 ANKRD11 ANKRD16 ANKRD27 ANKRD52 ANKS3 ANLN ANO3 ANO7 ANO9 ANTXR1 ANXA11 ANXA6 AP5Z1 APAF1 APLF APTX ARAP3 ARFGAP1 ARFGEF3 ARHGAP42 ARHGAP45 ARHGEF10 ARHGEF15 ARHGEF16 ARHGEF19 ARHGEF26 ARHGEF28 ARHGEF38 ARHGEF7 ARID1B ARID3C ARPC3 ARRB2 ARSA ASAH1 ASAP1 ASIC5 ASPG ASPN ATL2 ATP10B ATP1A4 ATP1B1 ATP1B3 ATP2A2 ATP6V1C1 ATRN AVEN AZIN1 B4GALNT4 BAALC BABAM2 BAIAP2 BARD1 BBOF1 BCL2L13 BEND4 BEST3 BFSP1 BICD1 BICD2 BID BLTP1 BMAL2 BMP1 BOC BORA BORCS5 BPIFC BPNT1 BRAT1 BRD1 BRF1 BRIX1 BTBD16 BTG4 BUD13 C10orf143 C11orf16 C11orf52 C12orf43 C4orf17 C9orf78 CA12 CABP1 CACNA1C CACNA1H CACNA2D4 CADPS CAMK2B CAMKK2 CAPN11 CARD11 CARHSP1 CARMIL1 CAST CAV3 CBFA2T3 CCDC141 CCDC188 CCDC27 CCDC38 CCDC50 CCDC83 CCDC88C CCDC91 CCDC93 CCL25 CCNC CCT2 CD200R1 CD207 CD22 CD80 CDH20 CDH23 CDH26 CDK18 CECR2 CENPF CENPP CEP104 CEP135 CEP170B CEP55 CEP72 CEP89 CERS2 CFAP221 CFAP44 CFAP46 CFAP73 CGNL1 CHD1L CHD6 CHFR CHRD CHRNA4 CHTF18 CLCA1 CLCA2 CLCN6 CLCNKA CLDN11 CLEC4F CLOCK CLPB CLTCL1 CNBD1 CNGB1 CNKSR3 CNOT12 CNOT2 CNOT6 CNOT7 CNTN1 CNTN4 CNTN5 CNTN6 CNTNAP4 COA1 COBL COBLL1 COL12A1 COL13A1 COL19A1 COL20A1 COL22A1 COL26A1 COL4A1 COL4A2 COL5A1 COL5A3 COL6A3 COL6A5 COL9A1 COL9A2 COL9A3 COQ8B COX10 COX6A1 CP CPA2 CPNE4 CPNE8 CPS1 CR1 CR1L CRACDL CRBN CREBBP CRELD2 CRIPTO CRISP1 CRMP1 CRYAB CRYBG1 CRYZL2P-SEC16B CS CSMD1 CSMD2 CSRP2 CTBP2 CTCFL CTDP1 CTIF CTNNAL1 CTNND2 CUBN CUL7 CUL9 CWF19L2 CX3CR1 CYP24A1 CYP2C8 CYP2C9 DAAM1 DAB1 DACH1 DAGLB DAPL1 DAPP1 DAZL DBNL DCAF4 DCBLD1 DCC DCDC2C DCHS2 DCP1B DCUN1D2 DDC DDX18 DDX21 DDX50 DDX54 DDX60 DDX60L DEF8 DEGS2 DENND1C DENND2B DENND2C DEPDC1B DEPDC5 DFFB DGCR6L DGCR8 DGKB DGKH DHRS7C DHTKD1 DHX34 DIDO1 DIS3 DIXDC1 DKK2 DKK3 DLAT DLC1 DLG2 DLGAP5 DNA2 DNAAF8 DNAH11 DNAH14 DNAH17 DNAH2 DNAH6 DNAI3 DNAI7 DNAJA1 DNAJC13 DNAJC21 DNALI1 DNASE1 DNASE2B DNPH1 DOC2B DOCK1 DOCK9 DOP1B DPP6 DPYD DPYSL4 DRC11 DRC4 DSCAML1 DTL DTX1 DUS3L DUSP16 DUSP23 DYNC1LI1 DYNC2H1 DYSF E2F6 E2F7 EBF2 ECE1 ECE2 ECPAS EDNRB EEF1A2 EEF1AKMT4-ECE2 EEPD1 EFCAB8 EFEMP1 EFHB EFL1 EHD2 EHD4 EIF2AK2 EIF3D EIF4G3 ELOVL5 ELP1 ENAH ENDOU ENTPD5 EPB41L2 EPB41L4B EPB41L5 EPHA8 EPN1 EPRS1 ERAP1 ERAP2 ERBB4 ERCC6L2 ESPNL ESRRG ETAA1 ETV1 EVC EVL EXO1 EXOC1 EXOC2 EYS F5 FAAP24 FAM131C FAM20B FAM20C FAM78B FANCA FAP FARP2 FASTKD1 FASTKD3 FAT1 FAT2 FAXC FBH1 FBLN5 FBN3 FBXO11 FBXO34 FCHSD1 FGD6 FGF12 FGFR2 FGL1 FHL2 FIRRM FKBP5 FLT4 FMO2 FREM2 FRMD1 FRMD3 FRZB FXYD5 FYB2 FYCO1 FZD10 GABBR2 GABRR1 GAD1 GAL GAL3ST1 GALNS GALNT17 GALT GARIN3 GARRE1 GAS2L2 GATA3 GCLC GCOM1 GFER GHR GK5 GLCCI1 GLI3 GLT8D2 GMDS GMEB2 GMNC GNL2 GNPTAB GOLGA3 GOLIM4 GOLT1B GORAB GPATCH1 GPATCH11 GPC1 GPC6 GPCPD1 GPHN GPR107 GPR149 GRB10 GREB1 GRID1 GRID2IP GRIK1 GRIN3A GRK4 GRK5 GRM4 GRM6 GSAP GSDMC GSDME GSTA4 GSTZ1 GTF2F1 GTF3A GUCY1B1 GUCY2D GZMM HAL HAP1 HDAC10 HDAC4 HDAC7 HDHD5 HEATR1 HEATR4 HEATR5B HEATR9 HECW1 HECW2 HELZ HELZ2 HERC1 HHAT HHLA1 HIF3A HK1 HK3 HKDC1 HPGD HS3ST3A1 HSP90B1 HSPA4L HSPG2 HTRA1 HTT HUNK IARS1 IARS2 ICE1 IDE IFIH1 IFT54 IGFL2 IGSF9 IKBKE IKZF1 IL10RA IL17B IL18 IL1RAP IL21 IL5RA IL7 ILKAP INPP5A INPP5F INTS7 INTU IP6K3 IPO7 IPPK IRF2 ISLR ITGB1 ITIH2 ITK ITPK1 ITPR2 ITPR3 JAG1 JAKMIP1 JAKMIP3 JAZF1 KALRN KANK4 KAT2B KATNAL2 KAZN KBTBD11 KCNA4 KCNH1 KCNJ3 KCNK16 KCNQ2 KCNT2 KDM4C KDM5A KHSRP KIAA1217 KIF11 KIF13A KIF14 KIF16B KIF1A KIF1B KIF26A KIF6 KIFAP3 KLC4 KLF4 KLHL23 KLHL30 KMT2A KRAS KRT3 KRT71 KRT72 KRT73 KRT74 KRT77 KRT79 KSR2 KTN1 KYNU L3MBTL3 LAMA2 LAMA5 LAMB3 LARP4B LARS1 LBR LDB3 LDLRAD2 LEMD1 LFNG LILRA1 LILRB1 LIPC LMBR1 LMBRD2 LMNTD2 LNX2 LONP1 LONRF1 LOXHD1 LPIN1 LPP LRIG1 LRP1B LRP2 LRP3 LRRC56 LRRC63 LRRFIP1 LRRK2 LTBP1 LTF MACF1 MAD1L1 MAGI2 MAN1A1 MAN2A2 MAP3K1 MAP3K20 MAP3K9 MAPK1 MAPK8IP2 MARK1 MAST4 MAT1A MATN2 MBP MCMBP MCTP1 MDFI MED12L MEGF10 MEGF6 METAP1D METTL14 METTL21C MGMT MGRN1 MIB2 MICOS10-NBL1 MICOS13 MIDEAS MINAR1 MKI67 MLLT1 MLN MLPH MME MMEL1 MMP1 MMP12 MMP13 MMP26 MMP27 MMP28 MMP7 MMP8 MMP9 MNS1 MOB2 MON1B MORC2 MORC3 MRM2 MROH9 MRPS23 MRPS35 MRTO4 MSL1 MTFR1 MTHFSD MTMR11 MTMR12 MTMR7 MTRR MTSS2 MTTP MTUS1 MUC19 MUC4 MUC5B MYBBP1A MYCBP2 MYH14 MYL2 MYO16 MYO18B MYOCD MYOF MYOM2 MYORG MYPN MYT1L NAT1 NAV3 NBEA NBL1 NCAPH2 NCKAP1 NCOA3 NDUFAF7 NDUFB4 NECAB2 NEDD4 NEK2 NELL1 NFATC1 NHLRC3 NKAIN4 NLGN1 NLRC3 NLRC5 NLRP4 NLRP9 NME7 NMS NMU NMUR2 NNT NOL8 NOM1 NOP53 NPAP1 NPHP3 NRF1 NRXN3 NSL1 NSUN6 NT5DC3 NTN4 NTRK2 NUAK2 NUP98 OAS1 OAS2 OAS3 OAT ODAD2 ODAD3 ODF2 OGFR OGN OLFML1 OMA1 ONECUT1 OPN4 OPTN OR11G2 OR4C15 OR4C16 OR51E1 OR51F1 OR51G1 OR5D14 OR5M3 OR5W2 OR8U3 OSBPL3 OSBPL6 OTUD7B OVCH1 P2RX3 P2RX4 P2RX7 P2RY12 P2RY13 PABPC4 PALM2AKAP2 PANK3 PAPLN PAQR8 PARD3 PAX7 PBLD PCK1 PCM1 PCNX2 PCSK9 PDCD1 PDE3A PDE5A PDE6A PDE8A PDE9A PDGFRL PDK1 PDLIM1 PDZD2 PELP1 PER1 PERP PES1 PFAS PFKP PGR PHACTR3 PHF14 PHF2 PHLDB2 PHLPP1 PHOSPHO2-KLHL23 PIBF1 PIGM PIGN PIK3C2G PIK3R1 PIWIL1 PIWIL3 PKP2 PKP3 PLAC8L1 PLCXD2 PLD4 PLEK2 PLEKHA4 PLEKHG1 PLEKHG4B PLEKHH1 PLK4 PLXNA1 PLXNA2 PLXNA4 PMEPA1 PNO1 PNPT1 POC1B PODN POLE POLQ POLR1A POLR1C POLR2E POLR2M POLRMT POMT2 POU2F1 PPARA PPARGC1B PPFIBP1 PPIP5K2 PPM1H PPP1R21 PPP2R1B PPP2R3C PPP3CA PPP4R1 PRDM15 PRDM16 PRDM2 PRDM4 PRDM5 PRKAA2 PRKAR1B PRKCI PRKCQ PRKCSH PRKD3 PRLR PRORP PROSER2 PRPF8 PRSS12 PRSS23 PRSS50 PRSS57 PRTG PSMA6 PSMD14 PTDSS2 PTGES PTGR1 PTGR2 PTK7 PTPN12 PTPN14 PTPN3 PTPN4 PTPRB PTPRM PTPRN2 PTPRR PTPRT PWWP3A PXMP2 PYGO1 QDPR QRFPR RAB17 RAB1A RAB3GAP2 RAB3IP RAB7A RABL3 RAD21L1 RADIL RAI14 RAPGEF3 RAPGEF4 RARA RARS1 RASAL1 RAVER1 RBBP4 RBM17 RBM19 RBM28 RCSD1 REEP1 RELCH RGL3 RGR RILP RIMBP2 RIN2 RIPOR3 RNF126 RNF175 RNF216 RNF220 RNH1 ROCK2 ROR2 ROS1 RPH3AL RPL7A RPRD2 RRM2B RTCB RTN1 RTN4IP1 RTP5 RTTN RYR2 RYR3 SAFB2 SAMD4A SAMD5 SASH1 SAXO1 SCAF4 SCEL SCMH1 SCML4 SCTR SCUBE2 SCYL3 SEC14L2 SEC14L3 SEC14L4 SEC14L6 SEC16B SEC23IP SELENOM SELP SEMA4D SEMA5A SESTD1 SEZ6L SFI1 SFMBT2 SFTPC SFTPD SGCG SH2D4B SH3GL3 SH3RF2 SH3TC2 SHANK1 SHC3 SHOC1 SIDT1 SIGIRR SIGLEC1 SIK2 SIPA1L2 SKP2 SLAMF1 SLAMF9 SLC12A5 SLC12A8 SLC15A1 SLC15A4 SLC17A5 SLC18B1 SLC22A7 SLC24A4 SLC25A32 SLC25A41 SLC28A1 SLC29A3 SLC2A13 SLC2A6 SLC35B3 SLC35E4 SLC35F4 SLC36A1 SLC37A1 SLC4A10 SLC5A1 SLC5A12 SLC5A4 SLC60A1 SLC6A13 SLC6A18 SLC6A5 SLC7A10 SLC7A2 SLC7A9 SLC8B1 SLC9A3 SLC9D1 SLCO1A2 SLCO1B1 SLCO1B3 SLCO1B3-SLCO1B7 SLCO3A1 SLCO6A1 SLFN11 SLIT3 SLX4 SMO SMTN SMU1 SNIP1 SNX30 SNX8 SORCS2 SOX5 SPATA17 SPATA21 SPINK5 SPIRE2 SPNS2 SPOCK3 SPPL3 SPRED2 SPTBN5 SPTLC1 SPTLC2 SRD5A1 SRGAP2 SSPN SSUH2 ST3GAL5 ST8SIA1 STAB2 STAM STAT2 STK32C STKLD1 STMN4 STON1 STON1-GTF2A1L STRA6 STXBP5L SULF2 SULT2A1 SULT6B1 SUN5 SURF1 SURF2 SURF4 SURF6 SUSD1 SVEP1 SYCE1L SYK SYN3 SYNC SYNPO2 SYT10 SYT9 SYTL2 TACR2 TAF8 TAFA5 TATDN3 TBC1D1 TBC1D32 TBL3 TBPL2 TBX1 TC2N TCERG1 TCF25 TCOF1 TDG TDO2 TDRD3 TDRD9 TENM3 TENT4A TEP1 TET2 TEX9 TFDP2 TFRC TGFBRAP1 THSD7B TIAM2 TJAP1 TLE1 TLE3 TLN2 TM4SF18 TM4SF4 TM7SF3 TMC8 TMCO4 TMEM107 TMEM117 TMEM121B TMEM131L TMEM132D TMEM196 TMEM209 TMEM242 TMEM41B TMEM63A TMEM63B TMEM63C TMEM82 TMIE TMTC1 TNFRSF11A TNFRSF14 TNFRSF8 TNIP1 TNIP3 TNPO3 TNR TNRC6C TNS2 TNS4 TP63 TPCN1 TPP2 TPPP TPRG1L TPSG1 TRABD2A TRAP1 TRAPPC2L TRAPPC6A TREML2 TRERF1 TRIM33 TRIM66 TRIM68 TRIP13 TRMT44 TRMT6 TRMT9B TRNT1 TRPC6 TRPM4 TRPV3 TSGA10 TSPAN11 TSPAN9 TSTD3P TTBK1 TTC23L TTC6 TTLL2 TTLL8 TTN TUBGCP6 TULP2 U2AF2 UBAC2 UBAP2 UBASH3A UBE2F UBE2H UBE3C UBE4B UBR4 UBR5 UGCG UIMC1 UMAD1 UMODL1 UNC13C UNC45A UNC5B UPF2 USH2A USP12 USP20 USP45 USP47 USP7 VAC14 VAT1L VAV1 VAV2 VNN1 VOPP1 VPS13A VPS13D VPS33B VPS37A VPS41 VPS45 VPS53 VSTM1 VWA5B2 WDR18 WDR5 WDR64 WDR72 WDR73 WDR88 WNK2 WRAP73 WSB2 WT1 WWOX XDH XPO5 XXYLT1 ZBBX ZBED4 ZC3HC1 ZCCHC14 ZCCHC2 ZDHHC17 ZDHHC20 ZDHHC8 ZMIZ1 ZNF143 ZNF236 ZNF274 ZNF276 ZNF280D ZNF318 ZNF32 ZNF410 ZNF487 ZNF500 ZNF597 ZNF598 ZNF69 ZNF713 ZNF778 ZP3 ZPR1 ZSWIM1 ZYG11B
Column: 12920_2022_1405_MOESM2_ESM.xlsx-Table_S1-Table_S1_Fisher_s_exact_test_results_for_the_European_set
Caption: between Neanderthal introgressed and modern haplotypes across Europeans and East Asians, respectively (Additional File **2**)  Additional file 2: Table S1. Fisher’s exact test results for the European set. Table S2. Fisher’s exact test results for the East Asian set. Table S3. Somatic mutation ratio results for the European set. Table S4. Somatic mutation ratio results for the East Asian set. Table S5. Summarized Variant Effect Predictor results on Neanderthal and modern haplotypes for the European set. Table S6. Summarized Variant Effect Predictor results on Neanderthal and modern haplotypes for the East Asian set. Table S7. Allele specific expression of Neanderthal alleles for genes in Europeans. Median proportion of reads supporting the Neanderthal alleles in each gene with at least 5 samples. Each gene is also annotated with whether the gene shows enrichment of somatic mutations on Neanderthal haplotypes or was not significant. Table S8. Allele specific expression of Neanderthal alleles for genes in East Asians. Median proportion of reads supporting the Neanderthal alleles in each gene with at least 5 samples. Each gene is also annotated with whether the gene shows enrichment of somatic mutations on Neanderthal haplotypes or was not significant. Table S9. Wilcoxon Rank Sum test results for the genes with Neanderthal allele expression in both tumor and unaffected liver from European samples. Table S10. χ2 test results for the European set. Table S11. χ2 test results for the East Asian set. Table S12. Summary of genes mentioned in discussion

Genes (1299): AADACL3 AAK1 AARS2 ABCA7 ABCB11 ABHD13 ABHD18 ABI1 ABI3BP ABLIM3 ABO ABR ABTB3 ACAD11 ACAN ACAP2 ACBD3 ACBD5 ACCSL ACOT11 ACSBG2 ACSF3 ACTA2 ADAM12 ADAMTS13 ADAMTS16 ADAMTS18 ADAMTS20 ADAMTS7 ADAMTS9 ADAMTSL1 ADAMTSL3 ADARB2 ADCY1 ADGB ADGRA3 ADGRB2 ADGRG3 AGAP1 AGBL1 AGXT AGXT2 AHNAK2 AIDA AIFM2 AKAP10 AKNA AKR1A1 AKR1C4 AKR1C8 AKR1E2 AKR7L ALDH1L2 ALDH3A1 ALDH6A1 ALG12 ALOX12B ALOX15B ALOX5 ALPK3 ALS2CL AMBP AMFR AMN1 AMPH ANGPT2 ANGPT4 ANK2 ANKLE2 ANKMY1 ANKRD11 ANKRD16 ANKRD22 ANKRD26 ANKRD27 ANKRD34C ANKRD44 ANKRD52 ANO4 ANO5 ANO6 ANO7 ANTXR1 ANXA6 AOPEP APAF1 APLF APPL2 ARFGAP1 ARHGAP21 ARHGAP25 ARHGAP33 ARHGAP42 ARHGAP45 ARHGEF10 ARHGEF10L ARHGEF12 ARHGEF16 ARHGEF18 ARHGEF37 ARID3A ARID5B ARNT2 ARPC4-TTLL3 ARSJ ASCC3 ASIC5 ASPM ASPN ASTN2 ATF3 ATG2B ATG4B ATG4D ATL2 ATOH8 ATP13A4 ATP13A5 ATP1A4 ATP1B1 ATP1B3 ATP2B2 ATP2B4 ATP6V1A ATP8B1 AUH AXIN1 AZIN1 BBOF1 BCL9L BCR BEND4 BFSP1 BOC BORCS5 BRD1 BRF1 BRIX1 BROX BTBD16 BUB3 C10orf105 C12orf42 C12orf60 C15orf61 C1QTNF5 C1R C1orf174 C2CD2L C6 C7 CACNA2D1 CACNA2D3 CADPS CAMK1D CAMK2D CAMKK2 CAPG CAPN11 CAPN2 CAPZB CASQ1 CATSPERG CBFA2T3 CCDC102B CCDC141 CCDC152 CCDC180 CCDC188 CCDC27 CCDC38 CCDC50 CCDC88C CCNE1 CCNH CD200 CD200R1 CD200R1L CD22 CD36 CDC123 CDC42BPA CDC42BPB CDC45 CDCA3 CDH15 CDH20 CDH23 CDHR1 CDK10 CDK18 CDRT4 CECR2 CENPP CEP104 CEP131 CEP164 CEP170B CEP295 CEP41 CEP72 CEP83 CEP89 CERS6 CES5A CFAP44 CFAP46 CFAP54 CFAP74 CFH CFHR5 CGNL1 CHD2 CHD6 CHFR CHLSN CHMP1A CHRNA3 CHRNA5 CHRNB4 CHTF18 CLCA2 CLDN11 CLDN16 CLMP CLPB CLSTN1 CLTCL1 CNGB1 CNKSR3 CNOT4 CNTN1 CNTN4 CNTN5 CNTNAP4 COA1 COBL COBLL1 COL12A1 COL13A1 COL16A1 COL19A1 COL20A1 COL24A1 COL25A1 COL27A1 COL28A1 COL4A1 COL6A3 COL6A5 COL9A2 COPA COPS9 COQ8A COX10 COX6A1 CPA5 CPNE4 CPNE5 CPNE7 CPSF2 CPXM2 CR1L CRACR2A CRB1 CREBBP CRIPTO CROCC2 CRTC3 CRYBG1 CRYZL2P-SEC16B CS CSF2RB CSF3R CSMD1 CSMD2 CSRNP3 CTDP1 CTNNA2 CTNNA3 CTNNAL1 CTNNBL1 CUL4A CXCR5 CXXC1 CYLC2 CYTH1 D2HGDH DAAM1 DAAM2 DAB1 DAB2 DAPK1 DAPK2 DAPL1 DBNL DCAF8 DCBLD1 DCC DCDC2C DCUN1D2 DDC DDI2 DDTL DDX21 DDX60 DDX60L DEF8 DENND1B DFFB DGCR2 DGCR6L DGCR8 DGKB DGKH DHRS3 DHRS7C DHRS9 DHTKD1 DIP2C DLC1 DMBT1 DMXL1 DMXL2 DNA2 DNAAF5 DNAH11 DNAH14 DNAH17 DNAH3 DNAH7 DNAH8 DNAI2 DNAI3 DNAI7 DNAJC13 DNAJC21 DNMT1 DPEP1 DPH6 DPP4 DPPA3 DPYSL3 DRC12 DRC4 DRC7 DRICH1 DROSHA DSCAML1 DTL DTX3 DUSP16 DUSP23 DYNC1LI1 DYNC2H1 DYNC2I1 DYSF EBF2 ECPAS EDAR EDEM3 EDNRB EDRF1 EEF1A2 EEPD1 EFCAB14 EGF EGFLAM EIF2AK4 EIF4B ELAC2 ELF1 ELMO2 ELMOD3 ELOVL5 ELP1 EMC1 EML5 ENAH EP400 EPB41L2 EPB41L4B EPHA8 EPHX1 EPRS1 ERAP1 ERCC6L2 ESCO2 ESPNL ESR1 ESRRG ESS2 ESYT2 ETV1 EXO1 EXT2 EYS F13B F5 FAAH FAAP24 FABP7 FAH FAM184B FAM240C FAM78B FANCA FANCD2 FANCD2OS FANCF FANCM FAP FAR2 FARP1 FARP2 FASTKD1 FAT1 FAT2 FAT4 FBH1 FBLN5 FBRSL1 FBXO38 FGD6 FGF12 FHL2 FKBP5 FLNC FLT4 FMN1 FOCAD FOXO1 FRMD1 FRMD3 FRMD4A FXYD1 FXYD5 FXYD6 FXYD6-FXYD2 FYB1 FYB2 FZD10 GABBR2 GADL1 GALNS GALNT10 GALNT12 GALNT17 GALNT9 GARNL3 GAS2L2 GAS2L3 GAS7 GDAP1L1 GEMIN5 GET4 GFER GHR GK5 GKN1 GLB1 GLDN GLE1 GLI3 GLP1R GLT8D2 GMEB2 GNB5 GNPTAB GOLGA1 GOLGA2 GOLGA3 GPD1L GPR107 GRB10 GRHL2 GRIK3 GRIN3A GRK4 GRK5 GRK7 GRM1 GRM4 GRM6 GRM7 GSAP GTF3A GTF3C3 GUCY2C GUK1 GZMM HAL HDAC10 HDAC4 HDHD5 HDLBP HEATR9 HECW1 HECW2 HELZ2 HERC1 HHIPL2 HHLA1 HIRA HK1 HKDC1 HLX HMCN1 HNRNPK HSD17B3 HSP90B1 HSPA4L HTR4 HTRA1 HYOU1 IARS1 IARS2 ICAM3 ICE1 IDE IFFO2 IFIH1 IFT54 IGSF6 IGSF9 IKBKE IKZF1 IL10RA IL17B IL17RA IL7R ING5 INPP5A INPP5F INSR INTS6 INTS7 INTU IP6K3 IPPK IQGAP1 IRAK2 IRF6 ITGA11 ITGA6 ITGAE ITIH4 ITPK1 ITPKB ITPR2 ITPR3 IVNS1ABP JAG1 JAKMIP2 JAKMIP3 JHY JPH4 KALRN KATNAL2 KAZN KCNH1 KCNH7 KCNIP4 KCNJ3 KCNK1 KCNQ1 KCNQ2 KCNT1 KCNT2 KCTD3 KDM4C KIAA1217 KIF11 KIF16B KIF20B KLC1 KLF10 KLHDC2 KLHL23 KLHL30 KMO KMT2B KMT2E KRI1 KRT3 KRT71 KRT73 KRT74 KRT77 KRT79 KRT84 KSR2 KTN1 LAMB3 LAMP1 LARP1B LARS1 LAX1 LBR LDB3 LDLRAD3 LEMD1 LGMN LILRB2 LIPC LIPM LIPN LMBRD2 LMNTD1 LONP1 LORICRIN LOX LOXHD1 LOXL2 LPCAT1 LPCAT2 LRIG1 LRIG3 LRP1 LRP2 LRRC1 LRRC20 LRRC63 LRRFIP1 LRRK1 LRRK2 LRRTM3 LRSAM1 LTF LUZP2 LZTR1 MAB21L4 MACC1 MACF1 MACROH2A2 MAD1L1 MADCAM1 MAGI2 MAN1A1 MAP3K1 MAP3K20 MAP3K21 MAP3K5 MAP4K1 MAP7 MAPK1 MAPK4 MAPK7 MARK3 MARS1 MATN2 MBD6 MBP MCF2L MCM10 MCM6 MCMBP MCOLN1 MCPH1 ME2 MED17 MEGF10 MEGF6 METAP1D METTL8 METTL9 MFGE8 MFN2 MFRP MGAT5 MGP MIB2 MICOS10-NBL1 MICOS13 MIER2 MIIP MINAR1 MIS18BP1 MKX MLN MLPH MME MMP1 MMP12 MMP13 MMP27 MMP28 MMP7 MMP8 MMP9 MN1 MND1 MOB3C MON1B MOV10L1 MPP7 MPZL1 MRO MROH2B MROH7 MRPL4 MRPS15 MRPS35 MRTO4 MS4A1 MS4A13 MSLN MTA1 MTAP MTARC1 MTARC2 MTCH1 MTERF4 MTHFS MUC19 MUC4 MUTYH MYBPC1 MYCBP2 MYH13 MYH8 MYO16 MYO18B MYO1B MYO5C MYO6 MYOCD MYOM2 MYPN NAA50 NADK2 NADSYN1 NASP NAV3 NBL1 NCAPG2 NCBP1 NCBP2 NCF2 NCOA3 NCOR2 NDST1 NEB NEBL NECAB2 NEDD1 NEK2 NELL1 NET1 NEU4 NFASC NFATC1 NFKBIE NHERF4 NHSL1 NIBAN2 NLRC3 NLRC5 NLRP4 NLRP8 NLRX1 NME8 NMUR2 NNT NOC4L NOL8 NPHP3 NR3C1 NRXN3 NT5DC3 NTRK2 NTRK3 NUDT3 NUP188 NUP37 NUP58 OAS1 OAS2 OAS3 OAT OBSCN ODAD2 ODF2 ODF2L OGN OLFM1 OLFML2B OMA1 ONECUT1 OPA1 OPTC OPTN ORC5 OSBPL10 OSBPL6 OSMR OTOA OVCH1 OXCT1 P2RX4 P2RX5 P2RX7 P2RY11 PABPC4 PACRGL PACS2 PACSIN1 PALLD PALM2AKAP2 PAQR8 PARPBP PASK PAX7 PBLD PBX3 PCDH9 PCNX2 PCSK6 PCSK9 PCYT1A PDCD1 PDE11A PDE4A PDE4D PDE5A PDE8A PDGFRB PDIA2 PDK1 PDSS2 PDZD2 PDZRN4 PEA15 PERP PEX19 PFKFB3 PGLYRP3 PGM2 PGR PHC3 PHF2 PHLDB1 PHLDB2 PHOSPHO2-KLHL23 PI16 PI4KA PIGZ PIK3CD PIP4K2C PIWIL1 PLA2G5 PLAC8L1 PLAGL1 PLBD2 PLEKHA1 PLEKHH1 PLEKHM2 PLK4 PLOD1 PLXDC1 PLXNA2 PLXNB2 PNO1 PNPLA6 PODN POLE POLE2 POLR1A POLR1C POLR2E POLRMT POP4 POPDC1 POU2F3 PPAN PPAN-P2RY11 PPARGC1B PPFIBP1 PPM1F PPP1R7 PPP1R9A PPP2R2B PPP2R5E PPP6R2 PRDM16 PRDM2 PRDM4 PRDM5 PRELP PREP PREX1 PRKAA2 PRKAR1B PRKCH PRKCI PRKCQ PRKCZ PRMT3 PROSER3 PRSS23 PRSS57 PSD3 PSEN2 PSMA4 PSMD14 PSME3IP1 PTCD3 PTCH1 PTCHD3 PTGR1 PTPN14 PTPN3 PTPRN2 PTTG1IP PUM1 PUS1 PXMP2 PYGO1 QDPR QRFPR QRSL1 QTRT2 RAB18 RAB3GAP2 RABGEF1 RAI14 RALGPS1 RANBP2 RANBP3L RAPGEF4 RARS1 RASA1 RASGEF1A RASGRP4 RASSF2 RAVER1 RBBP4 RBM17 RBM19 RBMS3 RCSD1 RDM1 REEP1 RELN RFX2 RGL3 RGS13 RGS2 RHCG RHOU RICTOR RIF1 RIMBP2 RLF RMDN2 RNF112 RNF126 RNF168 RNF17 ROR2 ROS1 RPL35 RPL7A RPS10 RPS10-NUDT3 RRBP1 RSPRY1 RTN1 RTN4IP1 RTP5 RYR1 S1PR5 SACM1L SAFB2 SAMD5 SASH1 SAXO1 SBF1 SCARB1 SCEL SCG3 SCMH1 SCML4 SCN2A SCN7A SCN9A SCYL3 SDK2 SEC13 SEC16B SEC23IP SEC24B SEC63 SELENOO SELENOS SELP SEMA3C SENP5 SENP6 SEPTIN2 SERINC2 SERPIND1 SESTD1 SET SEZ6L SGCG SH2D3C SH3GL3 SH3RF2 SH3RF3 SH3TC2 SHC2 SHOC1 SHPRH SIDT1 SIGLEC1 SIPA1L2 SIRT1 SKP2 SLAMF1 SLAMF7 SLC12A5 SLC13A3 SLC15A4 SLC16A12 SLC16A13 SLC17A5 SLC18B1 SLC1A7 SLC25A32 SLC26A8 SLC28A1 SLC28A3 SLC29A3 SLC2A11 SLC2A8 SLC35F3 SLC36A1 SLC36A2 SLC37A4 SLC38A11 SLC47A1 SLC4A10 SLC52A3 SLC60A1 SLC66A1 SLC6A11 SLC6A20 SLC6A5 SLC6A7 SLC7A2 SLC7A9 SLC8B1 SLC9A8 SLC9D1 SLFN11 SLIT2 SLIT3 SLX4 SMAD6 SMCO1 SMO SMOC2 SNAP29 SNAP47 SNED1 SNRNP40 SNRPA1 SNX30 SPATA13 SPATA6 SPINK5 SPINK6 SPIRE2 SPOCK3 SPTAN1 SPTLC1 SRFBP1 SRPK1 SRPK2 SSBP1 SSC4D ST20-MTHFS ST3GAL5 STAB2 STAM STAT2 STAT4 STK24 STK25 STK32A STKLD1 STX11 SUCLG2 SULF2 SULT1C4 SUN1 SURF1 SURF2 SURF4 SURF6 SUSD1 SUSD4 SVEP1 SYCE1L SYK SYN3 SYNC SYNE2 SYNPO2 SYNPR SYT14 TACC2 TACR2 TAF1A TAF8 TAGLN3 TASOR2 TATDN2 TBC1D1 TBC1D15 TBC1D32 TBL3 TBPL1 TBX1 TCERG1 TCERG1L TCF25 TCHH TCOF1 TDG TDO2 TDRD7 TDRD9 TENM3 TENT5A TFDP2 TFRC TGFBRAP1 THSD7B TIAM2 TKT TLE1 TLE3 TLN2 TM4SF18 TM4SF4 TM7SF3 TMCO4 TMED3 TMEM117 TMEM121B TMEM131 TMEM131L TMEM132C TMEM132D TMEM196 TMEM255B TMEM259 TMEM26 TMEM268 TMEM63A TMEM63B TMEM63C TMOD1 TMPO TMPRSS4 TMPRSS7 TMTC1 TMX3 TNFRSF8 TNK2 TNR TNS2 TOE1 TOP3B TP53BP2 TP63 TP73 TPCN1 TPCN2 TPRG1L TRAP1 TRAPPC2L TRAPPC9 TRDN TREH TRIM29 TRIP11 TRMO TRMT1L TRMT2A TRMT9B TRPC6 TRPM3 TRPV1 TRPV3 TRUB2 TSPAN11 TSPAN8 TSTD2 TSTD3P TTC16 TTC21B TTC22 TTC23L TTC4 TTLL2 TTLL3 TTLL8 TTN TTYH2 TUBGCP6 TUSC3 TVP23C-CDRT4 U2AF2 UBASH3B UBE2F UBR4 UBXN7 UGCG UGT3A1 ULK1 UNC13C UNC5B UNC93A USF2 USF3 USH2A USP36 USP47 USP5 UTP20 UTRN VASH2 VAT1L VEPH1 VIPR2 VNN1 VPS11 VPS13D VPS53 VPS9D1 WASHC4 WBP4 WDR18 WDR38 WDR49 WDR7 WDR88 WEE2 WHRN WNK2 WRAP73 WSB2 WWC1 WWOX XDH XIRP2 XPA XRCC3 XXYLT1 YBX3 YME1L1 ZBED4 ZBED6 ZBTB34 ZBTB40 ZBTB43 ZC2HC1B ZC3H11A ZC3H14 ZDHHC19 ZDHHC8 ZFHX3 ZFYVE26 ZHX2 ZMIZ1 ZNF276 ZNF32 ZNF334 ZNF354B ZNF385D ZNF410 ZNF487 ZNF510 ZNF568 ZNF597 ZNF598 ZNF610 ZNF713 ZNF736 ZNF778 ZNF792 ZNHIT6 ZP1 ZP3 ZSWIM1 ZYG11B
Column: 12920_2022_1405_MOESM2_ESM.xlsx-Table_S2-Table_S2_Fisher_s_exact_test_results_for_the_East_Asian_set

Genes (65): AHNAK2 AKR1E2 APTX ATRN BUD13 CAST CCDC38 CDK18 CHD1L CP DDX60L EEPD1 EPHA8 GALNS IL10RA INPP5F KIF16B KIF6 LARS1 MATN2 MUC5B MYL2 NMS NMUR2 NPHP3 NT5DC3 OAS3 P2RX7 PABPC4 PAQR8 PARD3 PCSK9 PDE5A PKP2 PLAC8L1 PLK4 PODN PRDM5 PTDSS2 QDPR RABL3 RARS1 RCSD1 RNF216 RNH1 ROR2 ROS1 RPL7A SAFB2 SEC14L3 SLAMF9 SLC15A1 SLC25A32 SPIRE2 STAM SYNC SYTL2 TRAPPC2L UBE4B UBR5 VNN1 VOPP1 VPS53 ZCCHC2 ZNF280D
Column: 12920_2022_1405_MOESM2_ESM.xlsx-Table_S5-Table_S5_Summarized_Variant_Effect_Predictor_results_on_Neanderthal_and_modern_haplotypes_for_the_European_set

Genes (61): ABI3BP ACSBG2 ADAMTS20 AKAP10 AKR1E2 ARHGEF10 ARHGEF16 ASCC3 ATL2 ATP8B1 C12orf60 CAMK1D CCDC102B CCDC180 CEP164 CEP83 CFAP74 COA1 DPYSL3 EDNRB FXYD5 GALNT9 GAS7 GK5 GRK4 HECW1 HNRNPK INPP5F IQGAP1 ITIH4 KLHL30 LARS1 LOX MOB3C MYO5C MYPN NET1 NLRC3 OAS1 OXCT1 PDE4A POLRMT PRKAA2 PTPN14 QRFPR RASGEF1A RBM17 RFX2 SEC24B SKP2 SLC36A2 SNAP29 ST20-MTHFS STX11 SURF4 TMEM63A TMPRSS7 TNS2 UNC13C UTP20 ZNF598
Column: 12920_2022_1405_MOESM2_ESM.xlsx-Table_S6-Table_S6_Summarized_Variant_Effect_Predictor_results_on_Neanderthal_and_modern_haplotypes_for_the_East_Asian_set

Genes (216): ACAD11 AFMID AGXT2 AKIP1 AKR1C4 ALDOB ALG12 ALG2 ALKBH1 ALPK3 AMBP ANKRD11 ANKRD52 ANXA11 AP5Z1 ARHGEF19 ASAH1 ASAP1 ATF3 ATRN BACC1 BCL2L13 BIRC6 BMP1 BRAT1 BRIX1 BUD13 C12orf43 CACNA1H CCDC106 CCDC93 CEBPG CEP89 CFAP73 CHFR CIMAP1B CLDN1 CLDN14 CLDN16 CNOT12 COQ5 COQ8B CP CTDP1 CTIF CYP2C8 CYP2C9 DAB1 DAGLB DBNDD1 DCBLD1 DDX54 DDX60 DENND1C DGCR6L DGCR8 DHTKD1 DNAH14 DNAJC21 DNPH1 DTX1 ECHDC2 ECPAS EEF1A2 EFEMP1 EHD2 ELOVL5 ELP1 EPN1 EPRS1 ERAP1 ETAA1 F5 FANCA FAT1 FGL1 FRZB GALT GHR GOLGA3 GRB10 GSDME GTPBP2 GYS2 HAL HDAC10 HDAC7 HEBP2 HELZ2 HSPG2 IARS1 IL1RAP INPP5A ISLR ITGA6 ITIH2 ITPR2 KAT14 KCTD3 KIAA1217 LAMA5 LAMB3 LARS1 LDLRAD2 LGALS3 LONP1 LPIN1 LRRFIP1 LURAP1L MAD2L1BP MAP3K20 MAT1A MATN2 MGMT MICOS13 MLLT1 MMP7 MOB2 MORC3 MRM2 MRPS35 MTMR11 MTRR MTTP MYH14 MYOF NCOA3 NDUFAF5 NKX6-2 NNT NOL8 NOM1 NRF1 NTN4 NUP98 OAS1 OAS2 OGFR OMA1 PABPC4 PALM2AKAP2 PCK1 PCM1 PCSK9 PELP1 PFAS PIGM PIGN PLA2G2A PNO1 POLR1C POLR1D PRKCSH PRPF8 PRSS23 PXMP2 QDPR RAB3GAP2 RAB7A RARS1 RITA1 RNF126 RNF20 RNH1 RTCB SAFB2 SCAF8 SCYL3 SEC23IP SIGIRR SKP2 SLC15A4 SLC17A5 SLC18B1 SLC22A7 SLC39A5 SLC5A1 SLC8B1 SLCO1B1 SMIM13 SMO SSRP1 STAT2 SULF2 TAF8 TATDN3 TBC1D1 TCF25 TDO2 TENT4A TGFBRAP1 TM7SF3 TMEM123 TMEM131L TMEM41B TMEM63A TMEM63B TNS2 TPRG1L TSHZ1 TTC23L UBE3C UGP2 VAV1 WDR11 WRAP73 XPO5 YTHDF1 ZBED4 ZBED5 ZNF143 ZNF22 ZNF274 ZNF276 ZNF579 ZNF598
Column: 12920_2022_1405_MOESM2_ESM.xlsx-Table_S9-Table_S9_Wilcoxon_Rank_Sum_test_results_for_the_genes_with_Neanderthal_allele_expression_in_both_tumor_and_unaffected_liver_from_European_samples

Genes (9): AKR1C4 HAL MATN2 OAS1 PABPC4 PCSK9 PXMP2 RARS1 RNH1
Column: 12920_2022_1405_MOESM2_ESM.xlsx-Table_S12-Table_S12_Summary_of_genes_mentioned_in_discussion

Paper: PMC9743633
